Paper: PMC5445022
Source: Rummagene, which extracts columns of genes from supplementary tables. Genes are given as human symbols even where the study used another organism, and not in the table's order.

Column: v1.xml-Table_1-Gene
Genes (9): DRD2, GRIK3, SYNGR1, COMT, DRD3, DBH, TH, MLC1, SLC6A4
